Source: Rummagene, which extracts columns of genes from supplementary tables. Genes are given as human symbols even where the study used another organism, and not in the table's order.

Genes (20): SOCS1, KDM6B, EGF, IL1R1, TLR4, PPARG, STAT6, TNF, TGFB1, IRF3, STAT3, IRF5, IL4R, IL10RA, IFNGR1, STAT1, HIF1A, CSF2RA, IRF4, KLF4
Column: cancers-12-03664.nxml--Node
Caption: in the attractor space. The Boolean functions for each intracellular component are given in **Table 2**  Boolean rules of the 30 intra-cellular nodes of the macrophage polarization network (Table S1b–c)IFNGRCSF2RAIL1RTLR4FCGRIL4RAIL10RMCSFRSTAT1STAT5NFKBPPARGSTAT6JMJD3STAT3IRF3ERKKLF4SOCS1IRF4IRF5IL1bIFNABEGFIL12IL10sTNFATGFBHIF1ARAGE

Genes (6): STAT3, EGF, PPARA, STAT6, IRF5, STAT1
Column: cancers-12-03664.nxml--Knock-Out

Paper: PMC7762229
